Paper: PMC521696
Gene lists read by software from the paper's tables and supplementary files (Rummagene). Names were converted to human gene symbols, whatever the organism studied; row order is not kept.

Column: 1476-069X-3-9.nxml--Gene
Caption: control, immune response or other specific functions. Functions were described as annotated by NetAffx [**2**]  RT-PCR results. Table represents real-time PCR data from selected genes of interest. Time points used were 15 min, 120 min, 12 h and 24 h where shown. Results shown are results of replicate analysis with duplicate samples. Samples not analyzed represented by N/ABTF2CYP2A13DDHEWSGADD45MAD-3PROHIBITINRAFRhoE
Genes (7): AKR1C1, CYP2A13, EWSR1, GADD45A, NFKBIA, RND3, ZHX2
